Paper: PMC9560976
Source: Rummagene, which extracts columns of genes from supplementary tables. Genes are given as human symbols even where the study used another organism, and not in the table's order.

Column: DataSheet_1.docx-2-Genes
Caption: hybridization with indicated capture probe specific for EpCAM, CK8/18/19, vimentin, twist, and CD45 ( **Supplementary Table 1**)  Click here for additional data file
Genes (25): CLCA1, CRLF3, DDRGK1, DNAJC9, ERBB2, FCGBP, GSN, HCCS, HSDL2, MFAP5, MUC2, MUC5B, PDIA3, PLEKHA2, PRG3, PSMA1, RAP1B, REEP6, RPLP0, RRBP1, S100P, SERPINB5, STOML2, TWF2, YWHAG

Column: DataSheet_1.docx-3-Genes
Caption: hybridization with indicated capture probe specific for EpCAM, CK8/18/19, vimentin, twist, and CD45 ( **Supplementary Table 1**)  Click here for additional data file
Genes (40): CAMK2B, CAVIN1, CDC37, CDK6, COL6A1, COL6A2, COL6A3, CSNK1A1, CSNK2B, CTBP1, DCN, DTX3L, ERBB2, FBN1, GNB1, GNB2, GNB4, GNG2, HDAC1, HSP90AB1, INSR, ITGA3, KRAS, LAMB2, LAMC2, PCK1, PDGFRB, PPP3CA, RPS6, RUVBL1, SNW1, TBL1XR1, THBS2, TIMP1, TNXB, VTN, VWF, YWHAB, YWHAG, YWHAZ
